Paper: PMC5859222
Source: Rummagene, which extracts columns of genes from supplementary tables. Genes are given as human symbols even where the study used another organism, and not in the table's order.

Column: WJG-24-1196.nxml--Transcript
Caption: LYZ, and one additional gene from Table 2, integrin subunit beta 2 (ITGB2) (Table **6**)  Transcripts with a NOD2-dependent expression patternCD101CLEC5ACXCL5IL-24ITGB2LYZ
Genes (11): CCL20, CD101, CLEC12A, CLEC5A, CLEC7A, CXCL5, ITGAM, LYZ, MSR1, PECAM1, TREM1

Column: WJG-24-1196.nxml--Gene
Caption: LYZ, and one additional gene from Table 2, integrin subunit beta 2 (ITGB2) (Table **6**)  Transcripts with a NOD2-dependent expression patternCD101CLEC5ACXCL5IL-24ITGB2LYZ
Genes (5): CD101, CLEC5A, CXCL5, ITGB2, LYZ
